Gene lists read by software from the paper's tables and supplementary files (Rummagene). Names were converted to human gene symbols, whatever the organism studied; row order is not kept.

Genes (10): CIAO2A, DLST, ECHDC3, HBEGF, MINK1, RPN1, SCIMP, SNX1, TRIP4, TSPOAP1
Column: pgen.1006933.s014.xlsx-Sheet1-Gene
Caption: IGAP GWAS meta-analysis using monocyte annotation and 4 loci using the liver annotation track (**S10 Table**)  Top loci based on GenoWAP posterior scores.Subscripts indicate stage-I discovery cohort, stage-II replication cohort, or stage-I+II meta-analysis. Each locus may contain multiple genes. SNP rs143560707 was not genotyped in the IGAP stage-II cohort.(XLSX)  Click here for additional data file

Paper: PMC5546707
